Paper: PMC7618400
Source: Rummagene, which extracts columns of genes from supplementary tables. Genes are given as human symbols even where the study used another organism, and not in the table's order.

Column: EMS210431.nxml-Table_1-Channel_typea
Genes (9): CACNB4 CACNB2 CACNA1E CACNA1G CACNA2D2 CACNB3 CACNA2D4 CACNA2D3 CACNA1B
